Paper: PMC5896562 (part 60 of 67)
Gene lists read by software from the paper's tables and supplementary files (Rummagene). Names were converted to human gene symbols, whatever the organism studied; row order is not kept.

Column: NIHMS882515-supplement-Supp_Table_4.xlsx-GSEA_Genesets_Analyzed-Unnamed_269
Caption: to annotate differentially enriched biological pathways (Fig. 2b, c, Extended Data Fig. 4, and **Supplementary Table 4a–f**)
Genes (215): ABHD14A, AKNA, ANGPTL7, AQR, ARFRP1, ARHGAP26, ARHGAP32, ATAD2, ATP2C1, BCOR, BHLHE41, C10orf88, C1QTNF3, C1R, C1orf35, CALM2, CCT6A, CD36, CDC25C, CDC42SE1, CDK12, CDKAL1, CELF1, CENPA, CEP192, CEP57, CEP83, CERS4, CETN3, CHKA, CHMP1A, CKS2, COG2, COL12A1, COL3A1, COMMD8, COQ6, CUL4A, CUTA, CYFIP2, CYP2U1, DDHD1, DDX11, DISC1, DLC1, DMAC2, DOCK9, DVL2, DYNLL1, EBPL, EFCAB11, EFEMP2, EIF5A, EIF5B, ELK3, EMC4, EPHX1, ESD, EXO1, FHOD3, FTL, FTSJ3, FUBP1, FUBP3, GALNT11, GNS, GOLGA8B, GOLIM4, GULP1, H1-2, H2AZ2, H4C3, HIP1R, HMGB2, IER5, IFI35, IFI44, IFI6, IGF1R, ILF3, ITPK1, JARID2, KAT6B, KATNAL2, KATNIP, KIF11, KIF15, KIN, KMT5A, KMT5B, LENEP, LGALS1, MAP1S, MAPK13, MERTK, MITF, MKKS, MMP2, MNT, MOB3A, MPP2, MTERF2, MXRA8, NACC1, NASP, NDFIP2, NDUFS1, NECTIN3, NKX2-2, NNT, NR4A1, NRCAM, NRP2, NUP153, NUP160, NUP214, NVL, OAS3, OGDH, OPLAH, OXCT1, PARD3, PAX8, PCDHB15, PDCD4, PDCD6, PDLIM5, PDZRN3, PFDN5, PHF20, PIAS2, PITPNB, PLA2G6, PLAAT1, PLBD1, PLBD2, PLD1, PLEKHH2, POLE, POLR2E, POLRMT, POU4F1, PPIA, PPM1A, PRIM2, PRKCE, PRKRA, PTDSS1, PTPRF, RALB, RAP1GAP2, RARRES1, RBM38, RBM8A, RCN1, RDX, RELA, RGS10, RHOT1, RNASEH2A, RND1, RNF44, RPA3, RPL22, RPS27A, RRS1, RSF1, S100A6, SCLY, SDHAF3, SEC22A, SEC24D, SEH1L, SEMA4C, SERINC3, SFPQ, SGK1, SHCBP1, SIN3A, SLF2, SMC2, SMURF2, SOD2, SREBF2, SRGAP3, SRRT, SRSF3, SUB1, SUZ12, SYNGR2, SYTL4, TCTN2, TERT, TGFB3, THAP11, TIMM17B, TIMP1, TMEM131L, TNFSF9, TNK1, TOM1, TRIB1, TRIM5, TTC39A, UGCG, USP21, USP7, VDAC3, XPO1, ZFP90, ZNF281, ZNF354A, ZNF496, ZNF706, ZNF879

Column: NIHMS882515-supplement-Supp_Table_4.xlsx-GSEA_Genesets_Analyzed-Unnamed_270
Caption: to annotate differentially enriched biological pathways (Fig. 2b, c, Extended Data Fig. 4, and **Supplementary Table 4a–f**)
Genes (215): ABAT, ABI2, ACADVL, AHSA1, AKAP10, ALDH7A1, ANXA1, APOE, ARSJ, BABAM1, BCAS2, BDH2, BLVRA, BMP2, BUB1, BYSL, CAMK1, CAV2, CAVIN1, CCNA2, CCNH, CCPG1, CD47, CDC20, CDC23, CDC7, CDH1, CDK2AP1, CDK5, CFAP97, CKMT2, CLDND1, CLIP1, CLN8, CPEB2, CRAT, CXADR, CYB561, CYFIP2, CYP26B1, DAB2, DAGLB, DDIT4, DGKG, DNM2, ECHS1, ERH, ERLIN2, EVPL, FAM110B, FAM162A, FAM3C, FBP1, FBXO30, FCRLA, FN1, FNBP1L, FOS, FSD1, FZD4, G6PD, GAS1, GIMAP5, GLO1, GLTP, GPC3, GPR162, GPRC5B, GPX8, GSPT1, GTPBP10, HERC1, HEXA, HEXIM1, HSPD1, IFNAR1, IFT46, IL11RA, ITM2B, IVD, KAT6A, KDM1B, KIAA0040, KIF23, KLF7, KPNA6, KRT18, LHFPL2, LMF1, LRIG1, LYSMD2, MAP2K3, MAP3K3, MAP3K4, MAP6, MAPK12, MAPK14, MAPRE1, MARK2, MAT1A, MED12, MELK, MNS1, MOSPD1, MRPL1, MRPL51, MRTFB, MSRB1, NAA25, NACA, NAV1, NBN, NCK1, NDRG2, NFE2L3, NMI, NOC2L, NPM3, NUDT5, NUDT7, ODF2, OIP5, PAK2, PAPSS1, PDCD7, PEX1, PFKFB3, PHB1, PHLDA2, PIBF1, PILRB, PIR, PLD1, PLD3, PLOD2, PMM1, POLR2B, PPP2R5C, PPWD1, PRDX3, PRDX6, PRKCE, PRMT2, PSMC2, PYCARD, RAB31, RALA, RHOT2, RNF123, RPS27, RPSA, RRAS2, RRBP1, RTCA, S100A4, SCP2, SEC13, SERBP1, SERPINA5, SERPINF1, SHOC2, SKIC8, SKP2, SLC4A7, SLC66A3, SMAD4, SOD2, SP140L, SPATA13, SPG21, SPPL2B, SPTAN1, SRCAP, ST3GAL1, SYTL2, TAF2, TBCB, TBX2, TCF25, TERF2IP, TFCP2L1, TFDP1, TGFB1I1, THUMPD1, TIMM17B, TIMP1, TLR2, TMBIM6, TMOD2, TNFSF13B, TNPO1, TPD52L1, TRIM24, TSC22D3, TSPO, TTK, UBXN7, USP16, USP4, VBP1, VOPP1, VWA5A, WNK3, WWP1, YJU2B, YWHAZ, ZFP36, ZMAT5, ZNF213, ZNF22, ZNF322, ZNF33B, ZNF514, ZNF532, ZNF608

Column: NIHMS882515-supplement-Supp_Table_4.xlsx-GSEA_Genesets_Analyzed-Unnamed_271
Caption: to annotate differentially enriched biological pathways (Fig. 2b, c, Extended Data Fig. 4, and **Supplementary Table 4a–f**)
Genes (214): ACAT1, ACTG1, ADD3, AHCY, AHSA1, ALX1, AMFR, ANGPTL4, ANXA4, AP1S2, ARID5B, ARMH4, ASB8, ATG12, BCAR1, BCL2, BCS1L, BMP6, BNIP3L, BOP1, C1orf21, CAPN15, CASP8, CD200, CD55, CD58, CD68, CDC16, CDC42, CDK7, CEP85, CKS2, CLPP, CNOT6L, CNOT7, COL18A1, COL5A2, COQ4, CPM, CPSF6, CS, CSDE1, CSNK1G2, CTNS, CX3CL1, DAPK3, DCPS, DCUN1D1, DDAH2, DENND4A, DEPDC1, DNAJB6, DNTTIP1, DVL1, DYRK2, EIF2AK1, ERGIC1, ERLIN2, EXOSC4, EZH2, FAM3A, FBN1, FNBP4, FOXO4, FZD8, GALE, GGA2, GGT1, GINM1, GPC6, GPX1, GRAMD4, GSN, GSTA4, GSTT1, GTSE1, HACD2, HAUS4, HCCS, HFE, HLF, HNRNPA0, HNRNPA2B1, HNRNPA3, HTRA1, HYCC2, IFI6, IFITM3, IFNGR1, IL17RA, KHDRBS3, KIF13A, KIF2A, KIN, KMT5A, KPNA5, KPNB1, LMNA, LMO1, LPAR1, LSM14A, LSM5, LUC7L3, LY6E, M6PR, MAP3K2, MAP6D1, MAPK13, MASTL, MAT2A, MCTP1, MDFI, MED1, METTL1, MORF4L2, MPZ, MRE11, MRPS10, MRPS30, MTFR2, MTSS1, MYLIP, NDC80, NFS1, NLN, NLRC5, NMI, NOL3, NOL9, NR2F1, NUCKS1, OTUD4, PALLD, PAM, PAXBP1, PCCB, PDCD5, PDIA5, PGCKA1, PGK1, PIAS4, PIP5K1A, PITPNC1, POLR2A, POLR2L, POSTN, PPAN, PPIF, PPP1R2, PSMB10, PSMB3, PSMC5, PSPH, PTN, PTPRA, PUM1, RAB15, RBM41, RC3H2, RETSAT, RHOT2, RPS15A, RPSA, RTF1, RUFY3, RUSC2, RWDD1, SCAP, SEC63, SET, SH3PXD2A, SHKBP1, SHMT1, SLC35B3, SLC39A7, SLC39A9, SLC45A3, SLIT2, SMAD2, SMAP1, SMG6, SNTB2, SRD5A3, SRR, ST3GAL4, SUDS3, SUMF1, SUPT5H, SVIL, SYNGR1, TBXAS1, TGFBR3, TK1, TK2, TMC1, TMEM132A, TOX4, TP53BP1, TRAK1, TRAK2, TRIM24, TRPS1, TUB, TUBA1A, TUSC3, UBE2O, UNC119B, VAT1, VEGFA, WNK2, ZCCHC2, ZEB2, ZNF382, ZNF92

Column: NIHMS882515-supplement-Supp_Table_4.xlsx-GSEA_Genesets_Analyzed-Unnamed_272
Caption: to annotate differentially enriched biological pathways (Fig. 2b, c, Extended Data Fig. 4, and **Supplementary Table 4a–f**)
Genes (214): ACADSB, ACSS3, AHSA1, AKAP6, AKR1B1, AP1B1, AP1S1, APLP2, APOC1, ARFGEF3, ARHGAP22, ARID5B, ATP9B, BCAP29, BID, BMP8A, BSCL2, C1D, CACNB4, CAPZA2, CAVIN1, CBX5, CCDC28A, CCN1, CCNA2, CCNB2, CD33, CD47, CD63, CDK2, CEP57, CERK, CETN3, CHST11, CIT, CITED1, CLMP, CNOT4, COX7B, CRIM1, CTPS1, DAP3, DDX10, DDX27, DHX30, DHX33, DLAT, DRC9, DST, DYNC1LI2, ECM1, EEF2K, EEIG1, EGR2, EIF2B5, EIF5B, ETNK1, EXOC4, EXTL1, FAH, FASN, FBXW4, FNBP1, FOS, GALNT2, GATAD2A, GDF11, GIT2, GNA11, GNPAT, GOLT1B, GPC1, GUSB, GYPC, HEG1, HLA-C, HNRNPAB, HSPB1, HSPE1, HYAL2, IFITM2, IFRD2, ING2, IPO7, IQCB1, IRF1, ISG20, KDM6B, KLHL24, KLHL28, KPNA4, KRIT1, LIPA, LRRC42, LTA4H, MAP4, MAP4K1, MAPK14, MCFD2, MEX3C, MFN2, MGRN1, MGST1, MMP14, MPHOSPH6, NANS, NAPA, NASP, NAV1, NAV2, NCK2, NDEL1, NDUFB3, NKRF, NPTN, NUP107, OXSR1, P2RX6, PACC1, PAN2, PDCD5, PDCD6, PDPK1, PDSS1, PGAP4, PI4K2B, PICK1, PIM2, PLEKHA2, PLPP1, POGZ, POLR2K, POLR2L, POLR3F, PPP1R13B, PRKCI, PRMT2IP, PROM1, PRP4K, PSMC6, PSMF1, PTCH1, PTPN2, RAB3D, RABGAP1, RALGPS2, RARB, RASA1, RBBP8, RBM14, RBM25, RBMXL1, RECK, RERE, RETREG1, RHCE, RPRD2, RPS23, RPS6KA1, RTN4, SAR1A, SCUBE1, SDC3, SDHAF3, SEC13, SEC61A1, SHC1, SLC12A7, SLC25A4, SLC25A5, SLC2A4, SLC35A1, SLC4A7, SLC75A1, SMAD4, SMARCA4, SMC2, SPATA20, SREK1, SYNGR2, TAL2, TAP2, TARS1, TBC1D16, TBL1XR1, TCF7, TFDP1, TIAL1, TMED10, TMEM120A, TMEM165, TMEM26, TMEM79, TP53, TP53BP2, TRAK1, TRIAP1, TRIM9, TTC17, TUBB2B, UBE2B, UBXN8, UCHL5, UGT8, UPP1, USP10, VBP1, VPS13A, WEE1, ZC3H15, ZC3H3, ZNF587, ZNF615, ZNFX1

Column: NIHMS882515-supplement-Supp_Table_4.xlsx-GSEA_Genesets_Analyzed-Unnamed_273
Caption: to annotate differentially enriched biological pathways (Fig. 2b, c, Extended Data Fig. 4, and **Supplementary Table 4a–f**)
Genes (211): ABCA2, ACOX3, ACTL6A, ADI1, AHNAK2, AMOTL1, AP3M1, ARF4, ARHGEF25, ARPP19, ATF7IP, ATP11A, ATP23, ATP2B1, ATP6V0A1, ATP6V1D, ATXN10, B4GALT6, BCL2L2, BCLAF3, BMP8B, BZW2, CALU, CAPNS1, CCNB1, CCNC, CCT5, CD58, CD59, CD9, CENPU, CEP250, CHEK1, COL18A1, COLGALT2, CREM, CSF1, CSNK2A2, CUL1, DAG1, DCTN1, DDHD2, DDIT3, DDX24, DEPDC1, DGAT2, DKK3, DRAP1, DSG2, DTWD2, EEF1E1, EIF5AL1, ENG, ENO1, EPS8, ERRFI1, FAM107B, FAM91A1, FAR1, FASN, FBL, FCGR2A, FDXR, FIGN, FKBP14, FOXM1, FUBP1, FXYD6, GCA, GGT1, GLIPR2, GLT8D1, GNL3, GPC3, GPRC5B, GSN, GULP1, HEXA, HIVEP2, HMGCR, HOMER1, HPS4, HSPA1A, HSPA1L, ICE1, IDH3B, IFI6, IFITM3, IFT70A, ILKAP, IMPACT, IRAK1, ITGA7, JOSD1, KAT2B, KIF23, KIF2A, KLF6, KLF7, KPNA2, KPNA3, LAMC1, LDB1, LIMA1, LMO7, LRRN3, MAF, MAGEA6, MCCC2, MCM7, MCRIP2, MED6, MED8, MFSD11, MGAT4A, MINDY1, MINDY2, MIS18BP1, MLLT6, MPHOSPH9, MRPL39, MRPS28, MSN, MTDH, MYO5B, NARS2, NCAPH, NEU1, NFKBIA, NFU1, NRGN, NUCB1, NUDT1, OPTN, ORC6, PALLD, PARVB, PCNA, PDCD6, PDCD7, PFDN2, PGCKA1, PIK3R3, PLBD1, POLR2J, POLR2K, PPARGC1A, PPFIA1, PRAME, PRNP, PRPF8, PSMA6, PSMG2, PTMA, RASSF2, RBL2, RBM12B, RELB, REXO4, RHOBTB1, RNASE4, RNASET2, RNF144B, RNF157, RPN1, RUSC1, RWDD4, SBNO2, SCAF11, SCD, SELL, SEPHS1, SIM2, SIPA1, SIRPA, SLC35A2, SLC39A14, SMAD2, SNAP23, SNX4, SOX2, SPARC, SRSF4, SSR3, ST6GAL1, STK4, STX8, SUPT5H, TFB1M, TJP2, TLR3, TMEM14C, TMEM186, TMEM47, TNFSF9, TNKS2, TOB2, TOR1AIP2, TP53, TP53INP1, TPCN1, TRAIP, TRAM1, TSPO, TUBA4A, TUG1, TXNDC5, UBE2G1, VIRMA, ZDHHC2, ZNF566

Column: NIHMS882515-supplement-Supp_Table_4.xlsx-GSEA_Genesets_Analyzed-Unnamed_274
Caption: to annotate differentially enriched biological pathways (Fig. 2b, c, Extended Data Fig. 4, and **Supplementary Table 4a–f**)
Genes (209): ACVR1B, ADGRG6, AHNAK2, AKNA, ALCAM, ALDH2, ANKRD6, ANXA2, ARAP2, ARHGAP18, ARHGEF1, ARHGEF3, ARNT2, ARPC1A, ASAH2B, ASAP1, ASPA, ATAD3A, ATAD3B, ATP5F1D, ATXN3, BLMH, BMP2, BPHL, BTRC, BZW2, C2CD2, CAPN3, CBLB, CCDC78, CCL18, CD302, CD63, CD74, CD9, CDC25A, CDC25C, CDC37, CDK1, CDKL5, CELSR2, CHSY1, CLPX, CNOT1, COA8, CRIM1, CRTC3, CTNNBIP1, CTSA, CTSC, CYCS, DAAM1, DCTPP1, DHRS4, DMRT2, DNPH1, DOK1, DRAM1, DTX3, DTYMK, DUSP6, EGLN3, EHD1, EHF, EIF5A, ELOVL6, ENOX2, ERCC6L, FASTKD4, FBP1, FBXO5, FJX1, FNDC3B, GAK, GEMIN2, GLO1, GNG12, GPC6, GPR19, GSTM4, GTPBP4, H1-2, HACD3, HEY1, HFE, HK2, HM13, HMMR, ICAM1, IFI6, JADE2, KDM3A, KEAP1, KIF14, KIF2C, KIFC3, KPNA2, KPNA3, LBH, LCA5, LIMA1, LMNB1, LPCAT1, LRRCC1, MAGEH1, MAN1A2, MAP4K5, MAPRE3, MARCKS, MBD3, MCM7, MCM8, MECP2, MELTF, MIF, MRPL3, MSI2, MT1A, MTOR, MTUS1, MTX2, MYL6B, N4BP2L1, NDFIP1, NEK6, NME1, NPL, NXN, PARP4, PARVB, PGK1, PHYHIPL, PIK3R1, PIP4K2C, PITPNC1, PLEC, PMF1, POLR2I, PSMB6, PUM1, QRICH1, RABGAP1L, RACGAP1, RAMP1, RBPJ, RGP1, RPL31, RPRD2, RRP1, RUNX2, SCD5, SCFD2, SCLY, SDCBP2, SEC63, SELENOH, SIK3, SKP2, SLC12A2, SLC19A3, SLC25A1, SLC31A1, SMC5, SNAPIN, SNX15, SOD2, SON, SPATA13, SPDL1, SSB, ST3GAL1, STAT1, STK25, SUPV3L1, TAGLN, TARS2, TAX1BP3, TBC1D1, TCP11L2, THAP2, THOC1, THRAP3, TIMELESS, TIMM10B, TJP2, TK1, TK2, TNKS2, TOB1, TPPP, TRIM37, TRIP13, TUBB4B, TUBG1, UBN1, UCK1, UEVLD, UHRF2, VAV2, VEGFA, WAPL, WDR59, WWOX, YME1L1, ZFAND6, ZFTRAF1, ZMYM3, ZNF219, ZNF574

Column: NIHMS882515-supplement-Supp_Table_4.xlsx-GSEA_Genesets_Analyzed-Unnamed_275
Caption: to annotate differentially enriched biological pathways (Fig. 2b, c, Extended Data Fig. 4, and **Supplementary Table 4a–f**)
Genes (206): ABR, ACAP2, ACTG2, ADI1, ADM, AKT3, ANXA2, APAF1, APOM, ARHGAP11A, ARHGAP20, ASB11, ATP1B3, B4GALT5, BCL2, BEX3, BHLHA15, BOK, BRCA1, C2CD2, CCND3, CD46, CDC40, CDCA8, CDK3, CENPF, CEP43, CEP85, CHRDL1, CIB1, CLPTM1, CNBP, CPM, DAP3, DARS1, DBI, DGKB, DHRS11, DHRS13, DLGAP4, DMTF1, DNAAF2, DOCK4, DPP7, DUSP7, ECM1, EGLN1, EIF6, ELOVL7, EMC1, ENPP6, EPS15L1, ERAL1, ERBB3, ESCO2, FAHD2A, FAM32A, FASTKD2, FERMT2, FEZ1, FLCN, FYRD1, GAB1, GCDH, GCHFR, GDNF, GET4, GGA1, GLRB, GNS, GOLGA5, GORASP2, GOSR2, GPC1, GPR153, GSTM1, HMGB2, HMGCR, HNRNPA1, HNRNPA2B1, HOXA13, HSPA8, HUWE1, IDH1, IFITM2, IGF2BP2, INHA, JAG2, KDM3B, KIAA1586, KLF6, KLF9, KPNA1, KTN1, LASP1, LCP1, LEPROTL1, LHX6, LPP, LRRC40, LST1, MAD2L1, MAPRE3, MARK2, MAZ, MBIP, MCAM, MDM2, MED7, MKLN1, MRPL16, MTHFD2, MYC, NCOA1, NOL7, NPHP3, NRP1, NT5DC2, NUCKS1, OPA3, OSER1, OTUB2, PARP2, PDCD7, PDE8A, PGCKA1, PHF6, PIK3R2, PITPNC1, PJA1, POLH, POLR2D, POP7, PPARGC1A, PPAT, PRDX1, PRMT6, PRPF3, PTPN13, RAB27A, RAB4B, RAB7A, RAD1, RAN, RFC3, RHOF, RNF168, RPS6KA3, RRP1B, S100A10, SCML2, SDHB, SERINC3, SGPP1, SIVA1, SIX1, SLC2A3, SLC30A1, SLC35B1, SLC39A3, SLPI, SNAI1, SNN, SNRNP48, SNRNP70, SPP1, SPSB2, SREK1, ST3GAL2, STK17B, STK3, STUB1, SUFU, SYN3, TAX1BP3, TDP2, TFCP2, TIAM1, TIMELESS, TK1, TLR6, TMED1, TMEM106C, TMEM256, TMEM87A, TONSL, TOP2A, TP73, TRPV1, TSPYL4, TTK, TUT4, TYMS, UBR5, UHMK1, UQCRH, VASP, VAT1, WRAP73, WSB1, XRN2, ZCCHC24, ZMYM4, ZNF189, ZNF195, ZNF347

Column: NIHMS882515-supplement-Supp_Table_4.xlsx-GSEA_Genesets_Analyzed-Unnamed_276
Caption: to annotate differentially enriched biological pathways (Fig. 2b, c, Extended Data Fig. 4, and **Supplementary Table 4a–f**)
Genes (206): ACADM, ACER2, ACP2, ACVR2A, ADAMTS4, ADAMTS7, ADD1, ADNP2, AHCYL1, ALS2, APOL2, ASPH, ATF3, ATIC, ATXN2, ATXN7, BCL6, BICD2, BPHL, BUB1, BUB3, C16orf89, CA2, CALR, CAMK1, CAMK2D, CASK, CCDC88A, CCNE1, CDC20, CDC6, CDK5R1, CEP57, CEP85, CERS5, CES2, CHD7, CHMP1A, CHPF, CHPT1, CLBA1, CLIC1, CNTF, COCH, COL19A1, COPE, COX18, CREG1, DAP3, DBNL, DCK, DCTN5, DDX17, DOCK10, DUSP5, DUT, EMP3, ETFB, ETV5, EZH2, FAM78A, FBP1, FRZB, G6PD, GALNT11, GALNT6, GMFB, GNPNAT1, GRK6, GSTM3, GTF2I, HAUS6, HERC2, HSD3B7, IGSF3, IL27RA, IQGAP1, JAZF1, KAT2B, KCNC4, KCTD3, KLF10, KLF3, KLHL20, LARGE1, LGALS8, LIF, LNPEP, LSM14B, LTK, M6PR, MAGEA6, MAML2, MAML3, MAP4K3, MATR3, MCF2L, MCM6, MEST, MFN2, MLLT6, MLST8, MNT, MOB1B, MRPL12, MRPS2, MSH2, MT2A, MT3, NAP1L1, NAT1, NCOR1, NDST1, NOPCHAP1, NOTCH2, NR3C2, NSG1, NSL1, OAF, P2RX4, PARP9, PCBP4, PDCD2, PDCL, PDE7A, PHKA2, PI4K2B, PLEKHA2, PLIN2, POLR2C, POLR3G, PPARGC1B, PPAT, PPIF, PPM1E, PPT1, PRAME, PRKACA, PRKCZ, PRKD1, PRPF19, PSMC3IP, PSMD9, PTPRD, PTPRZ1, RAB3GAP2, RAD9A, RBBP9, RBM39, RNF181, ROBO3, RPA1, RPAP2, RRAS, RUBCN, S100A6, SEC11A, SELENOT, SERTAD2, SETD7, SETX, SGCD, SGK3, SGTA, SH2B1, SLC38A2, SLC5A3, SMARCA4, SMC1A, SMOC2, SOCS2, SP4, SPARC, SRM, SSR4, ST18, STK17B, STX7, SUB1, SUV39H2, TAP2, TAX1BP3, TBX2, TFAM, TMBIM6, TMEM41A, TUBA1B, TUBGCP3, TXNRD2, TYMP, U2SURP, UBA52, UBAP2L, UBE2C, UBE2D1, UBE2L6, UFD1, USP1, VDAC3, VEGFB, VRK3, WEE1, YY1, ZC3H12C, ZNF184, ZNF618

Column: NIHMS882515-supplement-Supp_Table_4.xlsx-GSEA_Genesets_Analyzed-Unnamed_277
Caption: to annotate differentially enriched biological pathways (Fig. 2b, c, Extended Data Fig. 4, and **Supplementary Table 4a–f**)
Genes (208): AATF, ABCF1, ABCF2, ACO1, AKAP13, AKT1, ALDH3B1, ALDH7A1, AMFR, ANKRA2, ANKS1A, ARHGAP32, ARK2N, ATIC, ATP5F1D, BAALC, BABAM2, BORCS5, BPGM, BRCA1, BUB1, CALM1, CAST, CCNC, CCNE1, CCNH, CCT2, CD2AP, CD36, CDC27, CDIP1, CDK14, CDKN1A, CDS1, CERS5, CHCHD10, COMT, CPOX, CRLF3, CSTPP1, D2HGDH, DAZAP1, DIP2A, DLAT, DMD, DNAJA2, DNAJC9, DPF2, EMP2, ERLIN1, ETV4, EVI5L, F12, FAHD2A, FANCD2, FRAT2, FUBP1, FZD5, GBE1, GLS, GNAQ, GPR19, H2BC18, H4C13, H4C16, H4C3, HAX1, HBEGF, HINT1, HLA-C, HNRNPA3, HSPA9, IKBIP, IMPA2, ING4, IPPK, ITGAV, ITPKA, ITPKB, KMT5A, LAMB1, LAPTM5, LGALSL, LGMN, LHFPL2, LRRC20, LSM4, LTA4H, LTBP4, MAML1, MAOA, MAP4K4, MCL1, MCM2, MCUB, MRI1, MRTFB, MUTYH, NAP1L5, NBL1, NCOA2, NDRG1, NDUFAF3, NDUFS6, NELFCD, NID1, NISCH, NR1H2, NUP62, OAS1, OAT, OTUD4, PAK2, PAPSS1, PCDH1, PCGF5, PDCD2, PDE4B, PDGFD, PDLIM1, PDSS2, PGRMC1, PIK3CD, PIKFYVE, PKD2, PLOD1, PMM1, PMP22, PNPLA3, PNPT1, POLR2B, POLR3H, PRKAG1, PTP4A1, PWP2, QRICH2, RAD54L, RAD9A, RBM14, RECK, RGS10, RGS19, RHPN1, RMND1, RNASEH2B, RND3, RNF141, RNF25, RNPC3, RPL13, RPL32, RPP40, RPS12, RPS6KB2, RRAS2, RRM1, SACK1H, SCCPDH, SEC22A, SERPINI1, SH3BP4, SH3RF1, SLC11A2, SLC16A2, SLC23A2, SLC25A23, SLC25A37, SLC44A1, SMTN, SNX18, SOCS3, SP110, SQSTM1, SRCAP, SRSF10, SRSF12, SRSF3, ST3GAL3, STAU1, STK17A, STK17B, STK32B, STK38L, TGFB1I1, TIAL1, TIPARP, TLK2, TNC, TOP2A, TRPM2, TTPAL, TYK2, UBE2D1, UBE2D3, UQCRC1, VEGFA, WDHD1, WDR1, WDR36, WDR7, WDR77, WIPI1, WLS, WRNIP1, XPO1, YRDC, ZNF317, ZWILCH

Column: NIHMS882515-supplement-Supp_Table_4.xlsx-GSEA_Genesets_Analyzed-Unnamed_278
Caption: to annotate differentially enriched biological pathways (Fig. 2b, c, Extended Data Fig. 4, and **Supplementary Table 4a–f**)
Genes (206): ABHD17C, ACVR1B, AFDN, AGAP4, AGTPBP1, AKAP1, AKR1B1, AKT1, ANKLE2, ANKRD12, API5, APOC2, ARFGAP1, ARPC3, ARPP19, ARRDC4, ASB8, ATP6V1A, B4GALT5, BCL2L13, BDH2, BORCS7, CBY1, CCN2, CD70, CDC42, CDK6, CHAF1A, CHST12, CHTOP, CHUK, CKMT2, CLK4, CNIH1, COL18A1, COQ10B, CREBBP, CSF1, CSNK1E, CTNNAL1, CTSC, CTSD, CYP2J2, DAZAP2, DCP1A, DDR1, DEDD2, DNAJB2, DNAJC4, DRAP1, DSN1, DUSP5, DYNLT3, DYRK2, DZIP1, EEF1D, EIF4G3, EMP1, ENC1, ENTR1, EPRS1, ERCC8, EVPL, EXT1, FABP5, FADD, FAH, FAT1, FEZ1, FKBP5, FRMPD1, FST, FXYD3, GFPT1, GIGYF1, GNL3, GOLT1A, GRK5, GSR, HELLS, HNRNPDL, HNRNPU, INSC, IRS2, ITGB3, ITPKA, KIAA0513, KIF2C, KTN1, LGALS1, LONP2, LRTOMT, LST1, MAP3K5, MAP4K5, MBP, MDFI, MED1, MED6, MET, MINDY2, MPPED2, MRPS12, MYD88, NACC2, NAV2, NCOR1, NDRG1, NDUFA2, NEK1, NFIL3, NHLRC3, NLGN1, NR1D2, NT5C3B, NUP98, NXF1, ODC1, OSMR, PDCD2, PEG10, PINK1, PKMYT1, POLQ, POLR3K, POSTN, PPFIBP2, PRC1, PRKCA, PROCR, PRORP, PRR13, PTTG1, PYCARD, QKI, RAB31, RAD18, RAD21, RANBP1, RBBP8, RIMKLA, RMND5B, RNF25, RPL35, RPS23, RPS27L, RRAGA, RRP15, SAC3D1, SF3A3, SGK1, SHC1, SIAH1, SIK3, SIRT5, SLC25A3, SLC25A33, SLC30A5, SLC35A1, SLC35A5, SLC39A6, SLC48A1, SLC7A1, SLMAP, SMIM13, SNAI1, SOD2, SPR, SPTBN2, SQSTM1, SRP72, SRSF1, SRSF3, ST3GAL1, STARD5, STK10, SUDS3, SUSD6, SYF2, TAF6L, TAGLN, TAL2, TBC1D30, TCAF1, TDRD7, TGFBR3, TMEM165, TMEM184B, TMPO, TNFRSF19, TOB1, TRIM16, TSFM, TTK, UBE2E1, UQCRB, USP42, VEGFB, VMA21, VPS13D, VPS26A, WDHD1, WDR55, ZFAND6, ZMYND11, ZNF30

Column: NIHMS882515-supplement-Supp_Table_4.xlsx-GSEA_Genesets_Analyzed-Unnamed_279
Caption: to annotate differentially enriched biological pathways (Fig. 2b, c, Extended Data Fig. 4, and **Supplementary Table 4a–f**)
Genes (204): ACVR1B, ADAM10, ADM, ADRB2, AFAP1L2, ANAPC1, ANKRD28, ANXA5, APOM, ARHGAP12, ARHGDIB, ARHGEF25, ARPP19, ATP2C1, ATP5F1A, ATP5IF1, BAHCC1, BCOR, BIRC6, BOK, BOLA1, BPTF, BRWD1, CALU, CBFB, CC2D2A, CCDC82, CCDC93, CD63, CDK8, CDKL1, CEP63, CHPF2, CHST3, CITED2, CLEC2D, CLN3, CRABP1, CSK, CSTPP1, CTNNAL1, CTNS, CX3CL1, DDAH1, DDX1, DDX3X, DENND2D, DERL2, DEXI, DGCR6, DIMT1, DMPK, DTNA, DYNC2I1, DYNLL2, EIF3B, ELOC, ELOVL5, ENG, EOLA2, EPRS1, ERBB2, ERCC6, ERCC6L2, ETF1, FERMT2, FIGN, FIS1, FKBPL, FOXC1, GADD45A, GADD45G, GAMT, GATAD2A, GCN1, GLB1L2, GPC1, GPD1, GSTO1, HARS1, HAS3, HCLS1, HDAC4, HINT3, HLF, HPF1, HSPA5, HTATSF1, HUNK, IARS1, IFT20, INSIG2, IQCB1, IRS1, ITGB3BP, KAT2A, KIF1B, KRAS, LIPA, LTB4R, M6PR, MAML2, MEGF9, MERTK, MKNK1, MLLT1, MPHOSPH9, MRPL49, MTHFD1, MYO6, N4BP1, NBEA, NECAB3, NEDD9, NEK2, NEU1, NOL3, NQO1, NT5DC2, NUDC, NUDT21, NUP160, PARP4, PDIA4, PELI1, PFKP, PGS1, PHF8, PKD2, PKIA, PKP4, PLAAT3, PLAT, PLBD2, POLDIP2, POLR2L, PPAN, PPARGC1A, PRR11, PTDSS2, PYCARD, RAP2C, RARRES2, RBFOX2, RBPJ, RCN2, REEP6, RGMB, RGS16, RHPN2, RNF6, RNFT1, RPS5, SAFB2, SEC22B, SEMA6D, SH3BP4, SLC25A37, SLC2A1, SLC38A10, SMC3, SNTB1, SOCS6, SPAG5, SRP9, SRSF4, SRSF8, STARD5, STX17, SUMF2, SURF1, SYNCRIP, TAF6, TCF25, TFPI2, TGFA, TM9SF4, TMEM158, TMEM205, TNFRSF1A, TOMM34, TOP2A, TRA2B, TSC22D3, TSPYL2, TYK2, UBE2F, UBE2I, UCP3, ULBP2, UTP20, VAC14, VIM, YWHAQ, ZBTB33, ZBTB6, ZMPSTE24, ZNF32, ZNF331, ZNF551, ZNF593, ZNF787, ZSCAN26, ZSWIM8

Column: NIHMS882515-supplement-Supp_Table_4.xlsx-GSEA_Genesets_Analyzed-Unnamed_280
Caption: to annotate differentially enriched biological pathways (Fig. 2b, c, Extended Data Fig. 4, and **Supplementary Table 4a–f**)
Genes (204): ABHD6, ACKR3, ACOT7, ACVR2A, AKAP1, ALCAM, AMOTL1, ANKRD6, ARPC4, ATL3, ATP2A2, ATP6V0D1, BCAR3, BHLHE40, BID, BIRC5, BOK, BRCA1, BTG1, C1R, CCN2, CCNB2, CCND3, CD82, CDH1, CDH19, CENPN, CEP83, CETN2, CHEK1, CHEK2, CHRM3, CIAPIN1, CLDN15, COL6A2, COPRS, COXFA4L2, CXXC4, DEGS1, DGLUCY, DLX5, DNAJC3, DOCK1, DYNC1I1, ECE1, EDA, EGLN3, EGR2, ELK3, ENDOG, EP400, EPB41L4B, ERP29, ESCO2, ETV1, EZH2, FADS1, FBXO15, FCF1, FKBP4, FLNA, FOXN3, FXYD6, FYN, G6PC3, GAN, GFRA3, GK, GLRX5, H2AC16, H2AZ2, H6PD, HLA-DRA, HMGCS1, HNRNPK, HSPA1B, HSPA8, IL4R, ITPR2, JUNB, KATNB1, KDM4A, KDM6A, KHDRBS3, KIF11, LDB1, LGR5, LST1, MACC1, MACIR, MACROH2A1, MADD, MAP3K11, MCM3, MCM7, MED10, MED16, MESP1, MRPL35, MTCH2, MYH14, NANP, NEK4, NOL8, NPR3, NUP85, PAFAH1B1, PALM, PBK, PCBP4, PCMTD1, PCNA, PDK3, PDK4, PDS5B, PDSS2, PEX11B, PEX14, PIP4K2A, PITPNM2, PLAGL2, PLEC, PMAIP1, PMM2, PMP22, POLD3, POLR2K, POLR3C, PPARGC1B, PPIF, PRDX2, PRDX3, PRKACB, PTP4A3, PTPRG, PXN, RAP1B, RASGRP1, RASSF3, RBPJ, RECQL4, RFC4, RGL2, RGS14, RIF1, RIPK4, ROPN1, RPS12, RRM2, S100A6, SAT1, SATB1, SDC1, SEPHS1, SFXN1, SGPP1, SKA2, SLC22A23, SLC25A25, SLC25A5, SLC5A3, SLC68A1, SLC9A6, SMAD4, SMARCAL1, SMURF2, SNTB2, SNX16, SOCS6, SPRY1, SRGAP3, SRI, SRP14, STX4, SUV39H1, TBL1X, TCF25, TCIRG1, TGFBR2, TGIF2, TINF2, TMEM59, TNIP1, TRA2B, TRIB2, TRIM37, TRIM45, TRIR, TRPM2, TTLL4, UBE2B, UBE2G1, UBXN6, UTP20, VAT1, VOPP1, VPS37B, WASF2, WDFY1, WEE1, WLS, YAF2, ZNF117, ZNF616

Column: NIHMS882515-supplement-Supp_Table_4.xlsx-GSEA_Genesets_Analyzed-Unnamed_281
Caption: to annotate differentially enriched biological pathways (Fig. 2b, c, Extended Data Fig. 4, and **Supplementary Table 4a–f**)
Genes (203): ACVR2B, ADAM22, AHR, AKAP13, ANP32E, ANXA1, AP5M1, ARPC1A, ATG12, ATP2A2, ATP2B1, ATP5PF, ATP6V1A, ATP8B1, ATXN10, BBS4, BCL6, BHLHE40, BLMH, BUB1B, C14orf119, CAB39L, CAT, CCNE1, CCNE2, CCS, CCT2, CDC42EP2, CDKN3, CENPF, CEP164, CHAF1B, CHERP, CHRM1, CILK1, CNKSR3, COL11A1, COL18A1, CRY1, CSNK2B, CXCR4, DDR1, DESI2, DHX9, DMAC2L, DNAJC6, DSCC1, DUSP1, EBP, EGFL7, EHF, EIF2S3, EIF5B, EMP2, ERC1, EVI5, EXOSC2, FECH, FIGNL1, FLOT1, FOXM1, FURIN, FUT9, GCLM, GEMIN4, GGH, GJA1, GLRX, GNAZ, GRAMD2B, GSTT1, H2BC12, HIVEP2, HM13, HSF2BP, IDI1, ILF2, INHA, INTS8, IRAK1, IRF9, KATNB1, KIF13B, KIF14, KLC2, KPNA2, LAMTOR2, LPP, LPXN, LRCH1, LRP5, LSM5, LYPLA1, MAPKBP1, MCM7, MFSD2A, MIA2, MICU2, MIER3, MRPL14, MRPS22, MTDH, MTNAP1, MTOR, MTPAP, MYBL2, MYD88, MYO5B, NDUFB10, NDUFB6, NEK6, NPRL2, NR2F1, OSGIN2, OTUD6B, PCBP4, PDGFRA, PEA15, PELO, PFDN6, PIK3IP1, PLA2G12A, PLAG1, PPM1F, PPP1R14B, PPP2R1A, PPP2R5A, PRDX2, PRKAR2B, PROS1, PRR3, PRRC2C, PRSS23, PRTFDC1, PTTG1, PUF60, QKI, RAB12, RAB6B, RAD23B, RAD51C, RARA, RARRES1, RASGRP3, RBBP4, RBM4, RIPOR1, RND3, RPA2, RYBP, SACK1D, SCCPDH, SCIN, SEC63, SERP1, SERTAD1, SGCB, SKP2, SLC27A2, SLC39A7, SLC40A1, SMARCA4, SMCHD1, SNAPC1, SNX7, SPTBN1, SRD5A1, SRP19, STARD13, STK17A, STX3, SUSD1, SYNGR2, TIPIN, TLN2, TMEM127, TMEM150C, TMEM41B, TMLHE, TOM1L2, TRIM25, TRIM44, TRIP13, TRMT61A, TSPO, TUT7, TWSG1, TXNDC16, UBA6, UHMK1, UHRF1, UQCRFS1, USP8, VEGFA, WRN, XIAP, XPO1, YAP1, ZDHHC18, ZFAND5, ZFP36L2, ZNF468, ZWINT

Column: NIHMS882515-supplement-Supp_Table_4.xlsx-GSEA_Genesets_Analyzed-Unnamed_282
Caption: to annotate differentially enriched biological pathways (Fig. 2b, c, Extended Data Fig. 4, and **Supplementary Table 4a–f**)
Genes (198): ACOT8, ACOX3, ACTB, ACY1, ADAM10, ADRB2, AP1G1, ARMC6, ARPC5, ARRDC1, ASH1L, ASIC1, ATF4, ATF5, BAG1, BAG3, BBOF1, BCL2L11, BCL6, BMPR1A, BRD3OS, BTG1, C17orf58, CAMKK2, CASP3, CCSER2, CD74, CDH19, CENPL, CEP43, CEP57, CGN, CHFR, CLSTN1, CNOT9, CORO1C, COX11, CRKL, CRTAP, CSNK1G2, CTSB, CWC25, CXCR4, CXXC4, DARS1, DGCR6L, DNAJA1, DNAJA4, DNAJC18, DNMT1, DNPH1, DOCK4, ECHS1, EEF1E1, EGFL8, EIF3A, ENG, ESPL1, ESRP1, EXTL2, FADS1, FAM107B, FAM8A1, FARSA, FASTKD4, FBN2, FBXL2, FBXW7, FECH, FES, FEZ1, FKBP4, FMO5, FNTA, FOXO3, FUNDC1, GATD3, GLUD1, GRHPR, GSK3B, HCFC1, HDGF, HIVEP2, HLA-A, HMGCR, HMGN5, HSPA9, IDI1, IFITM1, IGF2R, IKZF4, INTS5, ITGB1BP2, ITM2C, ITPR1, ITSN2, KALRN, KIF18B, LMBRD1, MAP4K3, MED25, MEST, METRNL, METTL2B, MLLT6, MRPL1, MRPL2, MRPL34, MRPS33, MSI2, MTF1, MXD3, NAGK, NKRF, NPTN, NTN1, OGA, ORC1, ORC2, OSGIN2, PAK1, PARP3, PCDH9, PDIA5, PDPN, PLAT, PLP1, PLPP1, POLE2, PPP1CB, PRKAR2B, PRKCA, PRKCE, PRR13, PSMD14, QKI, RAB1B, RAB6B, RAB8A, RABAC1, RAP2C, RASSF3, RFC1, RMND5A, RNF19B, RNPC3, RPP40, SCG5, SCRG1, SECISBP2L, SELENOP, SERPINH1, SIPA1, SLC16A1, SLC16A3, SLC25A4, SLC36A4, SLC38A10, SLIRP, SLTM, SMAD3, SMAP2, SOD1, SRP54, STX2, SUFU, SYNCRIP, TAB2, TBC1D15, TFCP2L1, TIMM10, TMEM176B, TNFAIP6, TOMM40L, TRAF3IP2, TRIM2, TSPAN8, UBE2E3, UBE2G1, UBTF, UEVLD, ULBP2, USP19, USP34, WDHD1, XPNPEP3, YTHDF3, YWHAE, ZBTB18, ZC3H11A, ZCCHC7, ZDHHC21, ZEB2, ZFP1, ZMYND8, ZNF160, ZNF175, ZNF253

Column: NIHMS882515-supplement-Supp_Table_4.xlsx-GSEA_Genesets_Analyzed-Unnamed_283
Caption: to annotate differentially enriched biological pathways (Fig. 2b, c, Extended Data Fig. 4, and **Supplementary Table 4a–f**)
Genes (198): ABCC5, ACBD3, AFF4, AGA, AKR1B1, ALKBH8, ANP32E, ANXA1, ARNT, ASPH, ATP6V0E1, ATP6V1D, BFAR, BMP2K, BTG2, CANT1, CCNE1, CCNG2, CD9, CDC25C, CDH1, CDR2, CEP78, CHKB, CHPT1, CHRM3, COL6A2, COP1, CTNNA1, CYTL1, DAGLB, DAPK3, DDX19A, DGKQ, DHRS1, DMD, DNER, DPY30, DRC9, DUT, ECHDC2, ECHS1, EIF3L, EMP1, ENAH, ERF, FAM81A, FANCI, FASN, FAXDC2, FGF11, FOXJ3, FTH1, GPR17, GPRASP2, HDAC7, HEBP1, HIBCH, HIF1AN, HIRA, HOOK2, HSP90AA1, HSPB1, ID2, IFIT2, IFIT3, ILRUN, IREB2, JAG2, KATNIP, KCNK1, KIF3B, KLF5, KLHL24, LAMC1, LIF, LIN52, LRR1, LYN, MACIR, MAP4K4, MAPK14, MBD6, MDFI, MDH2, MED30, MELK, MMACHC, MOCOS, MRPL12, MRPL15, MTHFD2, MYB, MYL6B, MYLK, MYO9A, NAB1, NCAPG, NCOA1, NCOA3, NDUFA7, NFIB, NHERF2, NME3, NMRAL1, NOL3, NOL9, NPNT, NT5E, NUP50, OGT, PAPOLA, PAQR4, PCYT1A, PDCD10, PFKFB3, PHF21A, PIAS4, PKM, POFUT3, POLR3G, POMT1, PPP5C, PRKCA, PTPRD, PUM1, PXDN, RAB14, RAB4A, RABGAP1L, RAD50, RAP1GAP2, RBM22, RHOB, RIMKLB, RNF19A, RPS25, RSF1, SEC22C, SEC24B, SEC63, SERTAD1, SGF29, SIAH1, SIAH2, SIRT7, SKP1, SLC12A4, SLC22A4, SLC25A16, SLC26A2, SLC2A13, SLC38A10, SLC39A1, SLC41A1, SLK, SMAD2, SMOX, SNF8, SORD, SOX7, SOX8, SPATA13, SPIN1, SPOP, SPRY2, SRP68, SRSF7, SSH2, STAT1, STK17A, STRA6, STXBP3, TAGLN2, TBC1D23, TDRKH, TGFBR1, TMED3, TMEM219, TPST1, TRAPPC6A, TSLIG3A, TTC27, TUBG1, UBA2, UPP1, UQCRC1, UTP18, UTP3, VPS9D1, WDR1, XPR1, YWHAG, YWHAZ, ZBTB48, ZBTB5, ZNF264, ZNF704

Column: NIHMS882515-supplement-Supp_Table_4.xlsx-GSEA_Genesets_Analyzed-Unnamed_284
Caption: to annotate differentially enriched biological pathways (Fig. 2b, c, Extended Data Fig. 4, and **Supplementary Table 4a–f**)
Genes (192): A2M, ACO1, ACOX3, ACTMAP, ACVR1, ACVR2A, ADAMTS15, ADK, AGGF1, ALDOC, ALMS1, AP3M1, APPBP2, ASB13, ATP11C, ATP5MC2, ATP6V1B2, AUTS2, B3GNT5, BIRC3, BMP2, CALD1, CAPN7, CASD1, CCNT1, CDC27, CEBPB, CENPA, CEP295, CHMP1A, CHRM1, COL9A1, COX7A2L, CPEB4, CSE1L, CSPP1, CSTF3, DAG1, DARS2, DBI, DCAF15, DCAF8, DDAH1, DDIT4, DENND5A, DGAT1, DGAT2, DYRK1A, EDEM3, EDNRB, EHHADH, EMP1, EMP2, EMP3, EPC2, EVL, EZR, FGD6, FGF12, FNDC3A, GATB, GGCT, GNAS, GRK6, GTF2H5, HIPK3, HPF1, HPRT1, IFI27L2, IFI44, INHA, IRF1, ITCH, KCTD3, KLF7, LAMB2, LOXL2, LRIG1, LTK, MAP2K1, MAP2K4, MAP2K7, MAP4K5, MAX, MCM3AP, MCM5, MCM6, MED11, MELK, MFAP3, MGLL, MICOS13, MIS18BP1, MKRN1, MPRIP, MRPS16, MSH2, MTUS1, MYBL2, MYLK, N4BP2L1, NAF1, NAV1, NAXE, NCAPD2, NDST2, NDUFC1, NEK6, NFKBIZ, NOL3, NR0B1, NR1D2, NR1H2, NRP1, NUP62, NUP98, OGFRL1, P3H1, PALM2AKAP2, PDGFC, PIK3AP1, PLD1, PLXNA1, PMEPA1, POLG2, PPFIBP2, PPME1, PRTFDC1, RAB31, RAP1GAP, RASA1, RBBP6, RBM14, RHOQ, RIN2, RPL7A, RPS29, RRAS2, S100A11, SAP18, SAR1A, SCML2, SKA3, SKP2, SLC25A13, SMG1, SNRPA, SRP72, SSRP1, STAT1, STEAP1, STIL, STK17B, STK4, SUZ12, TADA3, TAGLN, TAPBP, TBX2, TCF3, TEAD1, TFRC, TGFBRAP1, THOC2, TIPARP, TMEM14A, TMEM218, TMEM222, TMOD3, TNFSF13, TOB2, TPST2, TRAPPC6A, TRIM3, TRPM7, TXN2, UBE3A, UBP1, UBR2, UGDH, USP18, VPS13B, WDR81, WRN, WWC2, ZBTB42, ZHX1, ZKSCAN5, ZNF189, ZNF280B, ZNF280D, ZW10

Column: NIHMS882515-supplement-Supp_Table_4.xlsx-GSEA_Genesets_Analyzed-Unnamed_285
Caption: to annotate differentially enriched biological pathways (Fig. 2b, c, Extended Data Fig. 4, and **Supplementary Table 4a–f**)
Genes (191): ADCY7, ADPRM, AGRN, AHCY, AKAP1, ALDH18A1, ANKRD17, ANXA6, APCDD1, APH1A, AREL1, ARFGEF2, ARL3, ARL6IP6, ARMCX1, ARPP19, ASH2L, ASPH, ATG16L2, ATP5MC1, ATP6AP2, ATXN1, AURKB, BAALC, BAD, BAZ2B, BCAR1, BECN1, BNIP3L, BOK, BRD2, BTG1, BUB3, CALU, CAPZA1, CDC40, CEBPD, CENPV, CEP55, CHPT1, CIRSR, CNPY2, CORO2A, CREBL2, CREBZF, CRIP1, CTDSP2, CTSB, CXADR, CYLD, DDHD2, DDX42, DPH3, DRAP1, EIF2B1, EIF3I, FAM171A1, FDFT1, FECH, FGF13, FOS, FOXC1, G2E3, GAPDH, GEMIN6, GOLGA5, GPNMB, GPRIN1, H2AX, H2AZ2, H4C3, HCFC1, HCLS1, HDAC9, HEXD, HMGB3, HNRNPR, HOMER3, HSD17B4, HSF1, HTRA1, ICAM3, IFI6, IGF2R, INHA, INPP5A, ITGA2, KAT2A, KATNB1, KCNH2, KEL, KLF16, KLF9, LMCD1, LPCAT1, LSM4, MAML1, MAML3, MCL1, MGRN1, MIA2, MMGT1, MOK, MRPL30, MT2A, MTM1, NCOA4, NIM1K, NMB, NOTCH2, NPC1, NPM1, NR2F6, NSDHL, NUDC, OXA1L, PBX3, PCSK6, PEX5, PFDN1, PFKFB3, PGAP3, PHGDH, PIP4K2B, PITPNB, PLCG1, PLEKHF1, POLR2A, POTEE, PPP2R5C, PRIM2, PRKCE, PRR16, PRRX1, PTPRF, QSOX1, RAB2A, RAB3D, RAB9B, RAD18, RCAN1, RGS19, RPAIN, RPS25, SDCCAG8, SELENOW, SGF29, SIVA1, SLC16A1, SLC1A4, SLC20A1, SLC25A10, SLC39A10, SLC39A8, SLC6A8, SMAD1, SNX10, SQSTM1, SRPRA, SSBP4, SSH1, STARD4, STAT3, STK3, SURF4, SYN3, SYTL4, TGIF2, TIMM8A, TIRAP, TLE2, TLE5, TMEM164, TMEM50A, TMTC2, TNFSF12, TNPO1, TOMM22, TRIAP1, TSC2, TUBA1A, UBE2E3, UBE2Z, WDHD1, ZBED8, ZNF202, ZNF280A, ZNF292, ZNF44, ZNF605, ZNF76
